Paper: PMC4423487
Source: Rummagene, which extracts columns of genes from supplementary tables. Genes are given as human symbols even where the study used another organism, and not in the table's order.

Column: 12943_2015_364_MOESM5_ESM.xlsx-117_genes-genesymbol
Genes (96): IFI16, KRT12, GBP2, KRT10, OR51I1, PASD1, LPCAT2, IL13RA2, PRICKLE1, PAEP, SH3BGRL2, BRINP3, DHRS2, NT5DC4, KIT, B3GAT1, GBP4, LIPH, S100A10, ADGRV1, SYT10, OR51B5, KLHL13, ABCA8, ZNF594, CCND2, SLC24A2, MUC19, UTRN, PGM2L1, OR51B2, AKR1C2, ARHGDIB, CFH, ZDHHC15, SLCO4C1, TEX19, ARHGEF6, SLIT2, MAGEB16, SOX5, ZNF724, MFSD6, PLEKHA5, SPARC, ADGRA3, CFHR1, ACTL8, NIBAN1, MDGA2, CA2, GMFG, ROBO2, HPGD, MYCT1, TCP11L2, ALDH1A1, ATP8B1, MS4A3, CYRIA, CD36, SELPLG, GYPA, GPAM, ADD2, TRPA1, ARHGAP42, MT-ND2, PTPRC, TBCEL, SLCO2B1, MT2A, MYO16, MACC1, WIPI1, IL10RA, EREG, AREG, KLHL6, CRLF2, CD24, RAVER2, NTS, GASK1B, MAGEB6, SPTA1, GALM, PKP2, MS4A4A, ELOVL2, TM6SF1, USP44, ZFPM2, CDH12, P2RY1, MLLT3
